Gene lists read by software from the paper's tables and supplementary files (Rummagene). Names were converted to human gene symbols, whatever the organism studied; row order is not kept.

Genes (59): TGFB1, NOTCH1, BMP1, ZEB1, SPP1, GSK3B, MAP1B, ERBB3, KRT19, COL1A2, HPRT1, B2M, FGFBP1, AKT1, STEAP1, PTK2, MST1R, CDH1, SNAI3, VPS13A, ITGB1, IGFBP4, DESI1, MMP9, TSPAN13, BMP7, ITGAV, CAMK2N1, CAV2, VCAN, TMEM132A, JAG1, GNG11, VIM, SMAD2, SNAI1, KRT14, OCLN, CALD1, SERPINE1, GUSB, FN1, EGFR, COL3A1, FZD7, TGFB3, ZEB2, MSN, TBP, TGFB2, RAC1, SNAI2, PTP4A1, DSC2, PLEK2, TCF4, ESR1, TIMP1, NUDT13
Column: Table_2.docx-0-Target
Caption: **S2**  Genes showing 2-fold changes in polysome occupancy in the normal human mesothelial cell line, HMrSV5, either mock transfected or transfected with anti-miR-3978 antagomir  Click here for additional data file

Genes (49): KRT14, NUDT13, COL3A1, CAV2, PTP4A1, TGFB1, ZEB2, VPS13A, SPP1, ESR1, GUSB, IGFBP4, RAC1, TBP, MMP9, CDH1, TCF4, TSPAN13, CALD1, ZEB1, SMAD2, EGFR, MMP2, TIMP1, PLEK2, VIM, RGS2, DSP, GNG11, ITGB1, F11R, HPRT1, ERBB3, SPARC, GSK3B, SNAI2, CAMK2N1, ILK, SERPINE1, SNAI3, STEAP1, IL1RN, FGFBP1, JAG1, OCLN, BMP1, MSN, DSC2, GSC
Column: Table_1.docx-0-Target
Caption: Supplementary Tables **S1**  Genes showing 2-fold changes in polysome occupancy between tumor and tumor adjacent normal gastric cancer tissue with peritoneal metastasis  Click here for additional data file

Paper: PMC6110897
